Paper: PMC8064868
Gene lists read by software from the paper's tables and supplementary files (Rummagene). Names were converted to human gene symbols, whatever the organism studied; row order is not kept.

Column: main.pdf-8-Unnamed_0
Genes (16): DIO3, TWF1, C9, ARHGEF15, C2, C5, C3, MSH5, SEMA4D, F8, PLEKHM1, USE1, DIO2, C12orf57, F11, HSPB8
